Gene lists read by software from the paper's tables and supplementary files (Rummagene). Names were converted to human gene symbols, whatever the organism studied; row order is not kept.

Genes (18): ACTB CDH1 CLEC3B COL11A1 COL16A1 CTNND2 ICAM1 ITGAM ITGB2 LAMB3 MMP1 MMP13 MMP9 SPG7 SPP1 THBS1 THBS2 VCAM1
Column: BMRI2014-738239.nxml--Gene
Caption: TCP surface, both MPEG-b-PLLA and PLLA surfaces showed a downregulation of most adhesion genes (**Table 1**)  Differential expression of extracellular matrix and adhesion genes by attached hBMSCs among PLLA, MPEG-b-PLLA, and TCP surfacesFold changeP valueACTBCDH1CLEC3BCOL11A1COL16A1CTNND2ICAM1ITGAMITGB2LAMB3MMP1MMP9MMP13SPG7SPP1THBS1THBS2VCAM1VCNA

Paper: PMC4009123
